Paper: PMC13713425 (part 1 of 2)
Gene lists read by software from the paper's tables and supplementary files (Rummagene). Names were converted to human gene symbols, whatever the organism studied; row order is not kept.

Column: Table1.xlsx-S1_Target_sources-Table_S1_Source_membership_and_evidence_class_for_the_144_putative_polystyrene-associated_targets
Genes (133): ACHE, ACTA2, ADORA3, ADRA2A, ADRA2B, ADRB3, AKT1, ALPL, ANPEP, APOBEC3A, AREG, BAX, BCL2, BCL2A1, BECN1, CA6, CASP3, CASP8, CASP9, CASR, CAT, CCL2, CDC25B, CDH1, CDKN1A, CDKN2A, CES1, CES2, CHRM1, CHRM2, CHRM3, CNR1, CNR2, COL1A1, COL3A1, CTSG, CXCL1, CXCL8, CXCR2, CYCS, CYP17A1, CYP19A1, CYP1A2, CYP2D6, DDIT3, DNAJB9, DNM1L, ESR1, ESR2, FADD, FICD, FN1, G0S2, GLB1, GPT, GPX1, GPX4, GRIA2, GRM4, H2AX, HDAC4, HERPUD1, HIF1A, HMOX1, HTR1E, HTR2C, HTR5A, ID1, IL10, IL1A, IL1B, IL1R1, IL6, KCNA5, KDM1A, MANF, MAOB, MAP1LC3B, MAPK1, MAPK14, MAPK3, MAPK8, MAPK9, MCL1, MFN1, MFN2, MGLL, MIF, MKI67, MLKL, MMP2, MTOR, MYC, NFE2L2, NFKB1, NOS3, NR2F2, OPA1, PGR, PIK3R1, PLA2G1B, PLIN1, PLIN5, POLB, PTGS1, PTGS2, RCAN1, RELA, RETSAT, RIPK1, RIPK3, RORA, SDF2L1, SGK1, SHBG, SHH, SIGMAR1, SLC6A2, SLC6A3, SLC6A4, SOD1, SOD2, SQSTM1, TAAR1, TACR2, TGFB1, TLR9, TNF, TNFAIP3, TP53, TRIB3, UGT2B7, VASN

Column: Table1.xlsx-S2_TC_genes-Table_S2_Thyroid-cancer_gene_provenance_and_GeneCards_rank
Genes (1585): ABCA1, ABCB1, ABCC1, ABCC2, ABCC3, ABCC4, ABCC6, ABCE1, ABCG2, ABL1, ABRAXAS1, ACACA, ACADM, ACD, ACE, ACP1, ACP5, ACTA2, ACTB, ACTC1, ACTL8, ACVR1, ACVR1B, ACVR2A, ADA, ADAM12, ADAM17, ADAM9, ADAMTS3, ADAR, ADGRE5, ADGRL2, ADGRL4, ADIPOQ, ADNP, ADRB2, AFP, AGER, AGO2, AGR2, AGTRAP, AHR, AIFM1, AIP, AIRE, AIRIM, AKAP1, AKAP9, AKT1, AKT2, AKT3, ALB, ALCAM, ALDH1A1, ALDH2, ALK, ALPP, AMER1, ANGPT1, ANGPT2, ANGPTL3, ANO1, ANXA1, ANXA2, ANXA5, AOPEP, APAF1, APC, APEX1, APOA1, APOB, APOE, APP, AR, ARAF, AREG, ARHGAP26, ARHGEF15, ARHGEF16, ARID1A, ARID1B, ARNT, ASAP3, ASCL1, ASXL1, ATAD3A, ATF3, ATG13, ATG5, ATG7, ATM, ATP4A, ATP5IF1, ATP7B, ATR, ATRIP, ATRX, AURKA, AURKB, AXIN1, AXIN2, AXL, B2M, BACH1, BAD, BAK1, BAP1, BARD1, BAX, BBC3, BCAR1, BCAR3, BCL10, BCL2, BCL2L1, BCL2L11, BCL6, BCOR, BCR, BDNF, BECN1, BGLAP, BID, BIRC2, BIRC3, BIRC5, BIRC7, BIVM-ERCC5, BLACAT1, BLM, BLTP2, BMI1, BMP2, BMP4, BMP6, BMP7, BMP8B, BMPR1A, BNIP3, BRAF, BRCA1, BRCA2, BRD4, BRDT, BRIP1, BRMS1, BSG, BTG2, BTK, BUB1, BUB1B, CA9, CACNA1S, CADM1, CAGE1, CALCA, CALR, CARD11, CASP10, CASP3, CASP7, CASP8, CASP9, CASR, CASZ1, CAT, CAV1, CBFB, CBL, CBLB, CBS, CBY1, CCDC6, CCK, CCKBR, CCL2, CCL20, CCL21, CCL5, CCN1, CCN2, CCNA1, CCNA2, CCNB1, CCND1, CCND2, CCND3, CCNE1, CCNG1, CCR5, CCR7, CD24, CD27, CD274, CD276, CD28, CD34, CD36, CD4, CD40, CD40LG, CD44, CD46, CD47, CD55, CD59, CD70, CD79A, CD80, CD81, CD82, CD86, CD8A, CD9, CDA, CDC20, CDC25A, CDC25B, CDC25C, CDC27, CDC42, CDC6, CDC73, CDH1, CDH17, CDH2, CDH23, CDH3, CDK1, CDK12, CDK2, CDK4, CDK6, CDK7, CDKN1A, CDKN1B, CDKN1C, CDKN2A, CDKN2B, CDKN2C, CDKN3, CDX2, CEACAM3, CEACAM5, CEBPA, CEBPB, CENPS, CEP128, CEP57, CEP85L, CFLAR, CFTR, CGA, CHAC1, CHD1, CHD5, CHD7, CHD8, CHEK1, CHEK2, CHGA, CHGB, CHI3L1, CHUK, CIITA, CIP2A, CITED4, CKS1B, CLDN1, CLDN4, CLDN7, CLIC4, CLPTM1L, CLU, CMPK1, COL1A1, COL3A1, COL7A1, COMT, COPS6, CP, CREB1, CREBBP, CRIPTO, CRP, CRYM, CSF1, CSF1R, CSF2, CSF3, CSF3R, CSK, CST3, CTAG1B, CTAG2, CTC1, CTCF, CTH, CTLA4, CTNNA1, CTNNB1, CTNNBIP1, CTNND1, CTRC, CTSB, CTSD, CTSE, CTSK, CTSL, CTTN, CUBN, CUL1, CUL2, CUL3, CUL4B, CUX1, CXCL1, CXCL10, CXCL12, CXCL8, CXCL9, CXCR2, CXCR3, CXCR4, CYCS, CYLD, CYP17A1, CYP19A1, CYP1A1, CYP1A2, CYP1B1, CYP24A1, CYP27B1, CYP2A6, CYP2D6, CYP2E1, CYP3A4, CYP4B1, CYP4Z1, DAB1, DAPK1, DAXX, DCC, DCK, DCN, DCTN5, DDB2, DDIT3, DDR1, DDR2, DDX3X, DDX41, DDX5, DEK, DEPDC1, DFFA, DHFR, DHRS3, DIABLO, DICER1, DIO1, DIO2, DIO3, DIRAS3, DIS3L2, DKC1, DKK1, DKK3, DLC1, DLEC1, DLL1, DMD, DNA2, DNAH8, DNMT1, DNMT3A, DNMT3B, DOCK1, DOT1L, DPH2, DPP4, DPYD, DROSHA, DSG2, DSP, DUOX1, DUOX2, DUOXA1, DUOXA2, DUSP6, DYNLT4, E2F1, E2F2, E2F3, E2F4, EBAG9, EDN1, EED, EFNA1, EGF, EGFR, EGR1, EHBP1, EHMT2, EIF1AX, EIF2AK3, EIF2B5, EIF4E, EIF4EBP1, EIF4G3, ELAC2, ELANE, ELAPOR1, ELAVL1, ELAVL4, ELOVL1, EML4, EMSY, ENG, ENO1, ENO2, ENPP7, EP300, EPAS1, EPCAM, EPHA2, EPHA3, EPHB2, EPHB4, EPHX1, EPO, EPOR, ERBB2, ERBB3, ERBB4, ERC1, ERCC1, ERCC2, ERCC3, ERCC4, ERCC5, ERCC6, EREG, ERG, ERI3, ERRFI1, ESR1, ESR2, ESRRA, ESS2, ETS1, ETS2, ETV1, ETV4, ETV6, EWSR1, EXO1, EXOC2, EXT1, EXT2, EZH2, EZR, F2, F3, FABP3, FADD, FANCA, FANCB, FANCC, FANCD2, FANCD2OS, FANCE, FANCF, FANCG, FANCI, FANCL, FANCM, FAP, FAS, FASLG, FASN, FAT4, FBN1, FBXO11, FBXW7, FEN1, FGF1, FGF10, FGF19, FGF2, FGF23, FGF3, FGF4, FGF7, FGF8, FGF9, FGFR1, FGFR2, FGFR3, FGFR4, FH, FHIT, FLCN, FLNA, FLNB, FLT1, FLT3, FLT4, FMN1, FN1, FOLH1, FOS, FOXA1, FOXA2, FOXE1, FOXI1, FOXM1, FOXO1, FOXO3, FOXP1, FOXP3, FPR1, FSCN1, FTO, FUBP1, FUS, G6PD, GADD45A, GAL, GALNT12, GAPDH, GAST, GATA1, GATA2, GATA3, GATA4, GATA6, GC, GDF10, GDF15, GDNF, GEN1, GFAP, GFI1, GFRA1, GFRA3, GH1, GHR, GHRH, GHRL, GJA1, GJB2, GJB3, GLI1, GLI2, GLI3, GLIS2, GLIS3, GNA11, GNAQ, GNAS, GNB1, GNRH1, GOLGA5, GPC3, GPC6, GPER1, GPR161, GPT, GPX1, GPX3, GPX4, GPX7, GRB2, GREB1, GREM1, GREP1, GRM8, GRN, GRP, GRWD1, GSK3B, GSN, GSTM1, GSTM3, GSTP1, GSTT1, GUCA2B, GZMB, H2AX, H3-3A, HABP2, HAS2, HAVCR2, HBEGF, HDAC1, HDAC2, HDAC3, HDAC4, HDAC6, HDAC9, HEATR6, HECTD3, HELZ, HEPACAM, HES2, HESX1, HFE, HGF, HIC1, HIF1A, HIP1, HIPK3, HK2, HLA-A, HLA-B, HLA-C, HLA-DPB1, HLA-DQA1, HLA-DQB1, HLA-DRB1, HLA-G, HMGA1, HMGA2, HMGB1, HMGCR, HMMR, HMOX1, HNF1A, HNF1B, HNF4A, HNRNPA1, HNRNPK, HNRNPU, HOXA5, HOXB13, HRAS, HSD17B1, HSF1, HSP90AA1, HSP90AB1, HSPA4, HSPA5, HSPA8, HSPB1, HSPB7, HSPD1, HSPG2, HTR1D, HUWE1, ICAM1, ICOS, ID1, ID3, ID4, IDH1, IDH2, IDO1, IFI27, IFIH1, IFNA1, IFNA2, IFNB1, IFNG, IFNLR1, IGF1, IGF1R, IGF2, IGF2BP2, IGF2BP3, IGF2R, IGFBP1, IGFBP2, IGFBP3, IGFBP5, IGSF1, IKBKB, IKBKE, IKZF1, IL10, IL11, IL12B, IL13, IL15, IL16, IL17A, IL18, IL1A, IL1B, IL1R1, IL1RN, IL2, IL2RA, IL2RB, IL3, IL33, IL4, IL6, IL6R, IL6ST, IL7, IL7R, ILK, ING1, ING4, INHBA, INS, INSR, INTS3, IQANK1, IRAK4, IRF1, IRF4, IRF8, IRS1, IRS2, IRS4, ISG15, ITCH, ITGA2, ITGA3, ITGA5, ITGA6, ITGAV, ITGB1, ITGB2, ITGB3, ITGB3BP, ITGB4, ITIH5, IYD, JAG1, JAK1, JAK2, JAK3, JAZF1, JMJD1C, JUN, JUP, KAT2B, KAT5, KAT6B, KAT7, KCNH2, KCNJ10, KCNN3, KCNQ1, KDM1A, KDM3A, KDM4B, KDM6A, KDR, KEAP1, KIF1B, KIF4A, KISS1, KIT, KITLG, KLC1, KLF17, KLF4, KLF5, KLF6, KLK2, KLK3, KLK6, KLK8, KLLN, KLRK1, KMT2A, KMT2C, KMT2D, KRAS, KRT14, KRT18, KRT19, KRT20, KRT5, KRT7, KRT8, L1CAM, LAG3, LAMA5, LAMC2, LATS1, LCK, LCN2, LCP1, LDHA, LDLR, LEF1, LEP, LEPR, LGALS1, LGALS3, LGALS3BP, LGR5, LHX3, LHX4, LIF, LIFR, LIG1, LIG4, LIN28A, LMNA, LMO4, LMOD1, LOX, LPAR3, LPAR4, LRBA, LRP1B, LRP6, LRRC38, LRRC41, LRRC42, LRRC56, LRRK2, LTA, LYN, LZIC, LZTR1, LZTS1, MACC1, MACF1, MAD1L1, MAD2L1, MAD2L2, MAF, MAGEA1, MAGEA3, MAGI2, MALT1, MAML1, MAP1LC3A, MAP2K1, MAP2K2, MAP2K4, MAP3K1, MAP3K6, MAP3K8, MAPK1, MAPK10, MAPK14, MAPK3, MAPK7, MAPK8, MARCKSL1, MATN1, MAX, MBD4, MBL2, MC1R, MCC, MCL1, MCM2, MCM3, MCM7, MDC1, MDM2, MDM4, MECOM, MED1, MED12, MELK, MEN1, MET, METTL3, MFN2, MGMT, MIER1, MINPP1, MISFA, MITF, MKI67, MLH1, MLH3, MME, MMP1, MMP11, MMP13, MMP14, MMP2, MMP3, MMP7, MMP9, MNMIP1, MOB3C, MPL, MPO, MRE11, MRTFA, MSH2, MSH3, MSH5, MSH6, MSLN, MSMB, MSN, MSR1, MST1, MT-CO1, MT-CYB, MT-ND1, MTA1, MTDH, MTHFD1, MTHFR, MTOR, MTR, MUC1, MUC16, MUC2, MUC4, MUC5AC, MUC6, MUTYH, MVP, MXI1, MXRA5, MYB, MYC, MYCBP2, MYCL, MYCN, MYD88, MYH11, MYH9, MYLK, MYRF, MYSM1, NANOG, NAT2, NBDY, NBL1, NBN, NCAM1, NCAPG, NCOA1, NCOA2, NCOA3, NCOA4, NCOA6, NCOR1, NCOR2, NDRG1, NDUFA13, NEK2, NEK9, NES, NF1, NF2, NFATC1, NFE2L2, NFKB1, NFKB2, NFKBIA, NGF, NGFR, NKX2-1, NKX2-5, NKX3-1, NLRC4, NLRP1, NLRP3, NME1, NNMT, NOC2L, NOD2, NOP10, NOS2, NOS3, NOTCH1, NOTCH2, NOTCH3, NOTCH4, NPM1, NQO1, NQO2, NR0B2, NR1H2, NR2C2, NR3C1, NR3C2, NR4A1, NR4A3, NR5A1, NRAS, NRCAM, NRG1, NRP1, NSD1, NSD2, NT5E, NTHL1, NTRK1, NTRK2, NTRK3, ODC1, OGG1, OPCML, OSCP1, OTX2, OXA1L, P3H1, PAH, PAK1, PAK4, PALB2, PALLD, PARD3, PARK7, PARP1, PAX5, PAX7, PAX8, PBOV1, PBRM1, PBX1, PCLAF, PCM1, PCNA, PCSK9, PDCD1, PDCD1LG2, PDCD4, PDE4D, PDE8B, PDGFB, PDGFRA, PDGFRB, PDGFRL, PDK1, PDPK1, PDPN, PDZK1IP1, PEBP1, PECAM1, PELP1, PGF, PGM1, PGR, PHB1, PHB2, PHF13, PHGDH, PHLPP1, PHOX2B, PIK3C3, PIK3CA, PIK3CB, PIK3CD, PIK3CG, PIK3R1, PIK3R2, PIK3R3, PIM1, PINK1, PKD1, PKHD1, PKM, PLA2G2A, PLAT, PLAU, PLAUR, PLCG1, PLCG2, PLK1, PLK2, PLK3, PLVAP, PML, PMS1, PMS2, POGZ, POLD1, POLE, POLH, POLK, POLN, POLR2E, POMC, PON1, POSTN, POT1, POU1F1, POU3F3, POU5F1, PPARA, PPARD, PPARG, PPARGC1A, PPIE, PPM1D, PPP2R1A, PPP2R1B, PPP2R2A, PPP2R5C, PPRC1, PRC1, PRDM1, PRDM16, PRDM2, PRDX1, PREX2, PRF1, PRKAA1, PRKACA, PRKAR1A, PRKCA, PRKCB, PRKCD, PRKCE, PRKDC, PRKN, PRL, PRMT1, PRMT5, PROM1, PROP1, PROX1, PRPF31, PRSS1, PRSS22, PSCA, PSG2, PSMA3, PSMB8, PSTPIP1, PTCH1, PTCH2, PTEN, PTGER2, PTGS1, PTGS2, PTH, PTHLH, PTK2, PTK2B, PTK6, PTP4A2, PTPN1, PTPN11, PTPN12, PTPN13, PTPN22, PTPN3, PTPN6, PTPRC, PTPRD, PTPRF, PTPRJ, PTTG1, PUM1, PXDN, PXN, PYHIN1, RAB27A, RABL3, RAC1, RAC2, RACK1, RAD21, RAD50, RAD51, RAD51B, RAD51C, RAD51D, RAD52, RAD54B, RAD54L, RAF1, RAG1, RAG2, RARA, RARB, RASA1, RASA2, RASAL2, RASGRP1, RASSF1, RB1, RB1CC1, RBBP8, RBL2, RECK, RECQL, RECQL4, RECQL5, RELA, RELB, REST, RET, REV3L, RHBDF2, RHEB, RHOA, RHOB, RHOBTB2, RICTOR, RINT1, RIPK1, RLF, RLIM, RNASEL, RNF11, RNF220, RNF43, RNPC3, ROBO1, ROCK1, ROR1, ROS1, RPL11, RPL5, RPS20, RPS27A, RPS6KB1, RPS8, RPSA, RPTOR, RRAGC, RRAS, RRAS2, RREB1, RRM1, RSPO1, RSRP1, RTEL1, RUBCNL, RUNX1, RUNX1T1, RUNX2, RUNX3, RXRA, RXRB, RYR1, S100A4, S100A6, S100A8, S100B, S100PBP, SAMD13, SASH1, SBDS, SCAI, SCG5, SCUBE3, SDC1, SDC3, SDHA, SDHAF2, SDHB, SDHC, SDHD, SEC23B, SECISBP2, SELENOF, SELENON, SEPTIN9, SERINC2, SERPINA1, SERPINA7, SERPINB5, SERPINE1, SESN2, SETBP1, SETD2, SEZ6L, SF3B1, SF3B3, SFN, SFRP1, SFTA3, SGK1, SH2B3, SH3BGRL3, SH3GLB1, SHBG, SHC1, SHH, SIRT1, SIRT6, SIX1, SKIL, SKP2, SLC16A10, SLC16A2, SLC16A4, SLC19A1, SLC1A5, SLC25A33, SLC26A4, SLC26A7, SLC29A1, SLC2A1, SLC34A2, SLC5A5, SLC5A8, SLC67A1, SLC7A11, SLC7A5, SLCO1C1, SLTM, SLX4, SMAD2, SMAD3, SMAD4, SMAD7, SMARCA2, SMARCA4, SMARCA5, SMARCAL1, SMARCB1, SMARCC2, SMARCE1, SMIM1, SMO, SMUG1, SNAI1, SNAI2, SNCG, SNIP1, SOCS1, SOCS3, SOD1, SOD2, SORT1, SOS1, SOS2, SOX11, SOX2, SOX4, SOX9, SP1, SPARC, SPATA18, SPEN, SPINK1, SPOP, SPP1, SQSTM1, SRA1, SRARP, SRC, SRD5A2, SREBF1, SRGAP1, SRSF2, SST, SSTR1, SSTR2, SSTR5, SSX2IP, ST6GALNAC5, STAG2, STAT1, STAT3, STAT4, STAT5A, STAT5B, STAT6, STIM1, STING1, STK11, STK4, STMN1, STUB1, SUFU, SULT1A1, SUZ12, SVBP, SYK, SYNE1, SYP, SZRD1, TACC1, TACSTD2, TAL1, TBCE, TBL1X, TBL1XR1, TBX1, TBX3, TCF3, TCF4, TCF7, TCF7L2, TCIM, TEK, TENT5B, TERF2IP, TERT, TET2, TF, TFAP2A, TFAP2E, TFDP1, TFE3, TFF1, TFF3, TFG, TFRC, TG, TGFA, TGFB1, TGFB2, TGFB3, TGFBR1, TGFBR2, TGFBR3, TGIF1, TGM2, THADA, THBD, THBS1, THBS3, THEMIS2, THRA, THRAP3, THRB, THRSP, TIAM1, TIMP1, TIMP2, TIMP3, TINAGL1, TINCR, TINF2, TJP1, TKT, TLR2, TLR3, TLR4, TLR9, TMC6, TMEM127, TMEM132E, TMEM238L, TMEM240, TMPRSS2, TNF, TNFAIP3, TNFRSF10A, TNFRSF10B, TNFRSF11A, TNFRSF11B, TNFRSF13B, TNFRSF14, TNFRSF1A, TNFRSF1B, TNFRSF25, TNFRSF6B, TNFRSF8, TNFRSF9, TNFSF10, TNFSF11, TNS3, TOE1, TOP1, TOP2A, TOP2B, TP53, TP53BP1, TP63, TP73, TPM1, TPO, TPR, TPX2, TRAF3, TRAF5, TRB, TRH, TRHR, TRIM24, TRIM27, TRIM28, TRIM33, TRIM62, TRIP10, TRIP11, TRIP12, TRIP13, TRIP4, TRIP6, TRIT1, TRPM3, TRRAP, TSC1, TSC2, TSG101, TSHB, TSHR, TSHZ3, TSPAN31, TSSK6, TTC4, TTF1, TTK, TTR, TUBA4B, TUBB3, TUG1, TWIST1, TXN, TXNRD2, TYK2, TYMP, TYMS, TYR, U2AF1, UBAP2, UBE2C, UBR4, UFC1, UGT1A1, UHRF1, UIMC1, UQCRH, USF3, USP28, USP33, USP48, USP7, UVRAG, VCAM1, VCAN, VCL, VDR, VEGFA, VEGFB, VEGFC, VEGFD, VHL, VIM, VRK1, VTCN1, VWF, WEE1, WFDC2, WIF1, WNT1, WNT3A, WNT4, WNT5A, WRAP53, WRN, WT1, WWOX, WWTR1, XBP1, XIAP, XKR8, XPA, XPC, XPO1, XRCC1, XRCC2, XRCC3, XRCC4, XRCC5, XRCC6, YAP1, YBX1, YRDC, YTHDC2, YTHDF2, YWHAE, YY1, ZC3H12A, ZEB1, ZEB2, ZFAT, ZFHX3, ZFR, ZKSCAN1, ZNF217, ZNF224, ZNF276, ZNF281, ZNF304, ZNF462, ZNF609, ZNRF3

Column: Table1.xlsx-S3_Shared_targets-Table_S3_The_75_shared_targets_and_their_evidence_provenance; Table1.xlsx-S5_PPI_nodes-Table_S5_STRING_topology_for_the_75_shared_targets
Genes (75): ACTA2, AKT1, AREG, BAX, BCL2, BECN1, CASP3, CASP8, CASP9, CASR, CAT, CCL2, CDC25B, CDH1, CDKN1A, CDKN2A, COL1A1, COL3A1, CXCL1, CXCL8, CXCR2, CYCS, CYP17A1, CYP19A1, CYP1A2, CYP2D6, DDIT3, ESR1, ESR2, FADD, FN1, GPT, GPX1, GPX4, H2AX, HDAC4, HIF1A, HMOX1, ID1, IL10, IL1A, IL1B, IL1R1, IL6, KDM1A, MAPK1, MAPK14, MAPK3, MAPK8, MCL1, MFN2, MKI67, MMP2, MTOR, MYC, NFE2L2, NFKB1, NOS3, PGR, PIK3R1, PTGS1, PTGS2, RELA, RIPK1, SGK1, SHBG, SHH, SOD1, SOD2, SQSTM1, TGFB1, TLR9, TNF, TNFAIP3, TP53

Column: Table1.xlsx-S6_PPI_edges-Table_S6_STRING_functional-association_edges_for_the_75_shared_targets
Genes (62): ACTA2, AKT1, BAX, BCL2, BECN1, CASP3, CASP8, CASP9, CAT, CCL2, CDH1, CDKN1A, CDKN2A, COL1A1, COL3A1, CXCL1, CXCL8, CXCR2, CYCS, CYP17A1, CYP19A1, CYP1A2, ESR1, ESR2, FADD, FN1, GPT, GPX4, H2AX, HDAC4, HIF1A, HMOX1, IL10, IL1A, IL1B, IL1R1, IL6, KDM1A, MAPK1, MAPK14, MAPK3, MAPK8, MCL1, MMP2, MTOR, NFE2L2, NFKB1, NOS3, PGR, PIK3R1, PTGS1, PTGS2, RELA, RIPK1, SHBG, SHH, SOD1, SQSTM1, TGFB1, TLR9, TNF, TP53

Column: Table1.xlsx-S6_PPI_edges-Unnamed_1
Genes (63): ACTA2, AKT1, BAX, BCL2, BECN1, CASP3, CASP8, CASP9, CCL2, CDC25B, CDH1, CDKN1A, CDKN2A, COL1A1, COL3A1, CXCL1, CXCL8, CXCR2, CYCS, CYP17A1, CYP19A1, CYP2D6, DDIT3, ESR1, ESR2, FADD, FN1, GPT, GPX4, H2AX, HIF1A, IL10, IL1A, IL1B, IL1R1, IL6, KDM1A, MAPK14, MAPK3, MAPK8, MCL1, MFN2, MTOR, MYC, NFE2L2, NFKB1, NOS3, PGR, PIK3R1, PTGS1, PTGS2, RELA, RIPK1, SGK1, SHBG, SOD1, SOD2, SQSTM1, TGFB1, TLR9, TNF, TNFAIP3, TP53

Column: Table1.xlsx-S9_DEG_probes-Gene_symbol
Genes (1123): ABCA8, ABCC11, ABCC3, ABCC4, ABI3BP, ABR, ABTB3, ACACB, ACKR3, ACP5, ACSL5, ACTN1, ADAM12, ADAM22, ADAMTS2, ADAMTS9, ADAP2, ADGRA3, ADGRB3, ADGRE5, ADGRF1, ADGRF5, ADGRL4, ADGRV1, ADH1B, ADM, ADORA1, ADTRP, AGPAT4, AGR2, AGR3, AGTR1, AHNAK2, AHR, AIF1L, AK1, AKAP12, AKR1C1, AKR1C3, ALDH1A1, ALDH1A3, ALDH3B1, ALDH6A1, ALOX15B, ALOX5, ALOX5AP, AMIGO2, ANGPTL1, ANK2, ANKDD1A, ANKRD18A, ANKRD22, ANKRD37, ANKS1B, ANLN, ANO5, ANXA1, ANXA9, AOX1, AP1S3, APLNR, APOC1, APOD, APOE, AQP1, ARHGAP20, ARHGAP24, ARHGAP36, ARHGAP6, ARHGDIB, ARMCX3, ART4, ARX, ASGR1, ASPH, ASPNAT, ASXL3, ATF7IP2, ATOH8, ATP10A, ATP11A, ATP2C2, ATP6V0E2, AUTS2, AVPR1A, B3GALT2, B3GNT7, B4GALT6, BAX, BAZ1A, BBLN, BBOX1, BCAT1, BCHE, BCL2, BEAN1, BEX1, BHLHE40, BICD1, BID, BLACAT1, BLNK, BMAL1, BMERB1, BMP1, BMP2, BMP8A, BUB1B, C16orf46, C16orf89, C19orf33, C1QB, C1QC, C1QTNF7, C1S, C1orf116, C3orf52, C4orf46, C7, C8orf88, CA12, CA2, CA4, CACNA1D, CALCA, CAMK2N1, CAPN3, CAPSL, CASZ1, CAVIN2, CBLN1, CCDC110, CCDC126, CCDC146, CCDC85A, CCDC88C, CCL18, CCL20, CCL21, CCL28, CCN1, CCND1, CCND2, CCNE2, CD109, CD1A, CD44, CD55, CD93, CDADC1, CDC14B, CDC42EP3, CDH11, CDH16, CDH2, CDH3, CDH6, CDKN1A, CDKN2B, CDKN2C, CDON, CEACAM6, CECR2, CENPK, CENPU, CENPV, CFAP43, CFAP96, CFB, CFD, CFI, CHCHD10, CHI3L1, CHIT1, CHPT1, CHRDL1, CHRM3, CHST11, CHST2, CITED1, CITED2, CKB, CKS2, CLCNKB, CLDN1, CLDN10, CLDN16, CLDN8, CLEC7A, CLIC3, CLMN, CLSTN2, CLUL1, CMTM3, CNTN3, COBL, COL10A1, COL11A1, COL13A1, COL15A1, COL1A1, COL1A2, COL23A1, COL4A1, COL5A1, COL5A2, COL8A1, COL8A2, COL9A3, COLEC12, COMP, CORO1C, CORO2A, COXFA4L3, CPAP, CPEB3, CPM, CPNE4, CPQ, CPXM1, CRABP1, CRACDL, CREM, CRLF1, CRYAB, CRYBG3, CSGALNACT1, CST6, CSTA, CTH, CTNNB1, CTSC, CTSE, CTSH, CTSS, CTTNBP2, CTXND1, CUX2, CWH43, CX3CL1, CXCL12, CXCL14, CXCL2, CXCL8, CYBRD1, CYFIP2, CYP1B1, CYP7B1, DAPL1, DCAF17, DCN, DCSTAMP, DDB2, DDIT4, DDX25, DENND1A, DEPTOR, DGKH, DGKI, DIO1, DIO2, DIRAS2, DIRAS3, DLC1, DLG2, DMD, DMRT3, DNAH7, DNAI7, DNAJB4, DOCK10, DOCK9, DPP10, DPP4, DPP6, DPT, DPY19L2, DPYSL3, DRAM1, DRC9, DTNA, DTX4, DUSP1, DUSP4, DUSP5, DUSP6, DYNLRB2, ECE1, ECM1, EDIL3, EDN3, EDNRA, EFEMP1, EFHD2, EFNA5, EGR2, EHF, ELAPOR1, ELMO1, ELOVL6, EMILIN2, EML1, EML6, EMP3, ENC1, ENDOD1, ENG, ENPEP, ENPP1, ENTPD1, ENTREP1, ENTREP2, EPB41L4B, EPHA3, EPHA4, EPHB1, EPPK1, EPS8, ERAP2, ERBB3, ERFE, ERO1B, ERP27, ESM1, ESRRG, ETV1, ETV4, ETV5, EVA1A, EYA2, EZH2, F2R, F2RL2, F5, FABP4, FAHD2A, FAM124A, FAM167A, FAM20A, FAM234B, FAM3B, FAM81B, FAS, FAXC, FAXDC2, FBLN1, FBLN2, FBLN5, FBLN7, FBXO15, FCER1G, FCGBP, FGF1, FGF13, FGF7, FGFR2, FGL2, FHDC1, FHL1, FHL2, FIBIN, FJX1, FLNA, FLRT1, FLRT3, FLT1, FMOD, FN1, FNDC4, FOLR1, FOSB, FOXP2, FOXQ1, FRAS1, FREM2, FRMD3, FRMD5, FTCDNL1, FXYD5, FXYD6, G0S2, GABBR2, GABRB2, GABRB3, GALE, GALNT7, GAP43, GAS1, GATM, GBP2, GBP3, GDF10, GDF15, GGCT, GHR, GJA4, GJA5, GJB3, GJB6, GJC1, GLDC, GLDN, GLT1D1, GLT8D2, GLUL, GNA14, GNAI1, GNAL, GNB4, GOLGA8A, GOLM1, GOLT1A, GPAT3, GPATCH2, GPC3, GPM6A, GPR161, GPR83, GRAMD2A, GREB1, GRHL3, GRIA3, GRIN2C, GSTM3, GUCY1B1, H2AC25, H2AX, HAS2, HBB, HDAC9, HES4, HES6, HEY2, HGD, HIP1, HKDC1, HLA-DPA1, HLA-DQB1, HLA-DQB2, HLA-DRA, HLF, HMGA2, HMGCR, HNRNPD, HPCAL4, HRH1, HS6ST2, HSD17B6, HSPA5, ICAM1, ICAM4, ID3, ID4, IER5, IER5L, IFI27, IFIT3, IFT25, IFT70A, IFTAP, IGF2BP2, IGFBP6, IGFBPL1, IGFL2, IGH, IGSF1, IGSF10, IGSF3, IKZF2, IL17RD, IL18, IL1RAP, IL1RN, IL33, IMPA2, INAFM2, INAVA, INHBA, INHBB, IP6K3, IPCEF1, IQCH, IQGAP2, IRAK2, IRS1, IRS4, IRX3, ISYNA1, ITGA2, ITGA3, ITGB2, ITGB4, ITPR1, ITPR2, ITPRID2, IYD, JAK3, JCAD, JUN, KBTBD11, KCNA1, KCNAB1, KCNIP4, KCNJ13, KCNJ2, KCNK2, KCNK5, KCNN4, KCNQ3, KCTD16, KDELR3, KHDRBS2, KIF13A, KISS1R, KIT, KIZ, KL, KLHDC7B, KLHDC8A, KLHL2, KLHL4, KLK10, KLK7, KRT14, KRT15, KRT19, KRT222, KRT80, KY, KYNU, L3MBTL4, LAMB3, LAMC2, LAMP3, LAMP5, LAYN, LCN2, LCP2, LDLR, LEMD1, LGALS1, LGALS3, LIFR, LIMK2, LINGO2, LIPH, LIX1, LMO3, LMOD1, LONRF2, LOXL1, LOXL2, LPAR1, LPAR5, LPL, LRATD1, LRATD2, LRG1, LRIG1, LRP1B, LRP2, LRP4, LRRC15, LRRC2, LRRC4C, LRRK2, LRRN1, LRRN3, LRRN4CL, LTBP1, LURAP1L, LY6E, LYVE1, LYZ, LZTS1, MACC1, MACROD2, MAFB, MAGI2, MAMDC2, MAMLD1, MAN1A1, MAP2, MAP3K6, MAP4K4, MBNL2, MCAM, MCTP2, MCUB, MDH1B, MDK, ME3, MECOM, MEGF9, MEOX2, MET, MFAP2, MFAP3L, MFAP4, MFAP5, MFGE8, MIB2, MICAL2, MIOX, MIPOL1, MKX, MLF1, MLLT11, MLLT3, MMP16, MMP7, MMP9, MMRN1, MNDA, MOB3B, MPPED2, MPZL2, MRC2, MREG, MRO, MT1F, MT1G, MT1H, MT1M, MT1X, MTARC2, MTHFD2, MTMR11, MTUS1, MUC1, MVP, MXRA7, MXRA8, MYEF2, MYH10, MYO1G, MYO6, MYOC, MYZAP, N4BP2, NAB2, NALCN, NAMPT, NAP1L5, NAPSA, NCAM1, NDC80, NDRG2, NEB, NEBL, NEGR1, NELL2, NEURL1B, NEXMIF, NEXN, NFE2L3, NFIA, NGEF, NHSL2, NICOL1, NID1, NKAIN4, NMB, NMNAT3, NMU, NOD1, NOL4, NOTCH3, NOVA1, NOX4, NPC2, NPDC1, NR4A3, NRCAM, NRIP1, NRP2, NT5E, NTN1, NTS, NUDT16, NUP62CL, NUPR1, NUSAP1, OCA2, ODAM, OGDHL, OGN, OMD, OPCML, OSBPL10, OSR1, OTOS, PAIP2B, PAK3, PAPLN, PAPSS2, PARP14, PASK, PAX8, PAX9, PBX3, PBX4, PCDH17, PCDH7, PCED1B, PCGF5, PCLAF, PCNX2, PCOLCE2, PCP4, PCSK1N, PCSK2, PCSK5, PDE10A, PDE11A, PDE4D, PDE5A, PDE9A, PDGFRA, PDK4, PDLIM3, PDLIM4, PDPN, PDZD2, PDZK1IP1, PDZRN4, PEG3, PELI1, PELI2, PFKFB2, PGAP4, PGF, PGM5, PHEX, PHF20L1, PHLDA2, PHLDA3, PID1, PIWIL1, PKHD1L1, PKIA, PKNOX2, PLA2G12B, PLA2G5, PLA2G7, PLA2R1, PLAG1, PLAU, PLAUR, PLCH1, PLD3, PLEKHG1, PLEKHG4B, PLEKHH1, PLK2, PLLP, PLP1, PLP2, PLPP2, PLSCR4, PLXDC1, PLXNC1, PLXND1, PMAIP1, PMEPA1, PNP, POLI, POSTN, PPARGC1A, PPM1L, PRAG1, PRDM1, PRDM11, PRDM16, PRICKLE1, PRIMA1, PRKAA2, PRKCQ, PRKX, PROM1, PROS1, PROX1, PRR15, PRR15L, PRSS2, PRSS23, PRTG, PRUNE1, PSD3, PTCHD4, PTGER4, PTP4A3, PTPRE, PTPRG, PTX3, PWWP3B, PXDN, PXK, PXYLP1, PYGO1, QPCT, RAB23, RAB27A, RAB27B, RAB7B, RAC2, RADX, RAP1GAP, RAPGEF5, RASAL2, RASD1, RASD2, RASGRF1, RASSF6, RASSF9, RCAN1, RELN, RET, RGS16, RGS17, RGS2, RGS5, RGS8, RHOBTB3, RHOJ, RHOU, RILPL1, RIOX2, RIPOR2, RNF150, RNF180, RNF213, RNF24, ROR1, ROR2, RPS6KA5, RPS6KA6, RRAGD, RRAS, RRM2, RSPO3, RUBCNL, RUNDC3B, RUNX2, RXRG, RYR1, RYR2, S100A11, S100A2, S100A4, S100B, SAMD4A, SAMD5, SAXO6, SBSPON, SCARA3, SCARA5, SCD, SCEL, SCG5, SCGB2A1, SCN1B, SCN3A, SCN3B, SCNN1B, SCUBE3, SDC2, SDC3, SDC4, SDK1, SDK2, SEC16B, SEL1L3, SELENBP1, SELENOP, SEMA3D, SEMA3F, SEMA6D, SERGEF, SERINC2, SERPINA1, SERTM1, SETBP1, SFN, SFRP1, SFTPB, SGCD, SGPP2, SH3BGR, SH3GL2, SH3RF1, SHANK2, SHC3, SHISA6, SHROOM4, SIGLEC15, SIPA1L2, SLAMF8, SLC16A2, SLC1A1, SLC20A1, SLC22A31, SLC24A3, SLC25A15, SLC25A33, SLC26A4, SLC26A7, SLC27A6, SLC2A13, SLC34A2, SLC35F2, SLC39A14, SLC43A3, SLC47A1, SLC4A4, SLC6A13, SLC6A14, SLC6A6, SLCO4A1, SLFN5, SLIT1, SLITRK5, SLITRK6, SLPI, SMAD9, SMIM10L2A, SMOC2, SNCA, SNX22, SNX25, SNX4, SOD3, SORBS2, SORD, SOSTDC1, SOX4, SOX5, SPATA17, SPATA18, SPINT1, SPOCK1, SPOCK2, SPP1, SPRING1, SPRY1, SPRY4, SPX, SREBF1, SSX1, ST3GAL5, ST3GAL6, ST6GAL1, ST6GALNAC5, ST8SIA4, STAB2, STARD13, STAT1, STAT4, STEAP2, STEAP4, STING1, STK32A, STMN2, STON2, STX11, STXBP5L, SULT1C2, SUSD2, SYNC, SYNDIG1, SYNE1, SYNM, SYNPO, SYT1, SYT12, SYT13, SYTL1, SYTL2, SYTL4, SYTL5, TACSTD2, TAFA2, TAFA5, TAL1, TBC1D2, TBC1D4, TBX1, TBX22, TC2N, TCEAL2, TCEAL7, TCERG1L, TCF7L1, TCFL5, TCIM, TCN1, TDO2, TDRD9, TEAD4, TENM1, TENM3, TESC, TFCP2L1, TFF3, TFPI, TGFA, TGFB1, TGFBI, TGFBR1, TGFBR3, TGM2, THBS1, THBS2, THRSP, THSD7A, TIAM1, TIAM2, TIMP1, TLE1, TLE4, TLR2, TM4SF4, TMC6, TMC8, TMEM100, TMEM108, TMEM139, TMEM154, TMEM163, TMEM170B, TMEM171, TMEM176B, TMEM178A, TMEM200A, TMEM220, TMEM232, TMEM255A, TMEM267, TMEM71, TMPRSS3, TMPRSS4, TMT1B, TNC, TNFAIP6, TNFRSF10A, TNFRSF10B, TNFRSF10C, TNFRSF11A, TNFRSF11B, TNFRSF12A, TNFRSF21, TNFSF15, TNIK, TNS3, TOB1, TOP2A, TOP6BL, TP63, TPD52L1, TPO, TPPP, TRAF5, TREM1, TRIB2, TRIM14, TRIM22, TRIM36, TRIM58, TRPC5, TSC22D1, TSHZ3, TSLP, TSPAN2, TSPAN5, TSPAN7, TSPAN8, TTC39B, TUB, TUSC3, TXNL1, TYMS, TYROBP, UBE2QL1, UGT2B28, UGT8, UHRF1, ULBP2, UNC5B, UNC5CL, UPP1, USP18, USP51, VASN, VCAN, VLDLR, VPS13C, VSTM4, VWA1, WASF3, WDR72, WFS1, WIF1, WSB1, WSCD2, WWOX, XKRX, XPO1, XPR1, YME1L1, ZBTB16, ZCCHC12, ZFP36L1, ZFP36L2, ZFPM2, ZMAT3, ZMAT4, ZNF132, ZNF366, ZNF396, ZNF536, ZNF652, ZNF658, ZNF750
